Paper: PMC7762818
Source: Rummagene, which extracts columns of genes from supplementary tables. Genes are given as human symbols even where the study used another organism, and not in the table's order.

Column: mmc1.docx-0-Gene_Name
Caption: Multimedia component 1
Genes (11): ADAMTS4, B2M, KIT, MMP13, MMP2, TRPC1, TRPC3, TRPC4, TRPC5, TRPC6, TRPC7
